Source: Rummagene, which extracts columns of genes from supplementary tables. Genes are given as human symbols even where the study used another organism, and not in the table's order.

Genes (70): TTPA, SBSPON, PKIA, PPP1R42, MTFR1, VCPIP1, TCF24, HNF4G, SULF1, GGH, TRAM1, ASPH, TRPA1, ZNF704, CSPP1, RDH10, PREX2, CRISPLD1, MCMDC2, CA8, RPL7, CLVS1, PI15, EYA1, RRS1, BHLHE22, XKR9, STMN2, IL7, CRH, ELOC, LY96, C8orf44-SGK3, ZFHX4, MYBL1, PEX2, ZBTB10, PRDM14, TRIM55, LACTB2, NKAIN3, KCNB2, C8orf34, TERF1, RAB2A, ARFGEF1, TMEM70, TPD52, DNAJC5B, PDE7A, C8orf89, COPS5, UBE2W, MSC, CYP7B1, SLCO5A1, CHD7, CPA6, JPH1, STAU2, ADHFE1, ZC2HC1A, SGK3, GDAP1, HEY1, ARMC1, YTHDF3, VXN, NCOA2, MRPS28
Column: jci-134-180251-s159.xlsx-Supplemental_Fig_1C-Unnamed_1

Paper: PMC11444196
